Paper: PMC9352810
Source: Rummagene, which extracts columns of genes from supplementary tables. Genes are given as human symbols even where the study used another organism, and not in the table's order.

Column: mmc2.xlsx-Table_S1_DEGs_between_high-_an-Unnamed_1
Caption: in Figure 4F, we identified 14 up-regulated genes and 171 down-regulated genes in total (**Table S1**)  Table S1. The DEGs between high- and low-NAIRscore groupsSignificance was determined by Wilcoxon test, and P values were adjusted by BH method
Genes (102): SPATA31C1, ITGA2B, SLC11A1, ROPN1L, IL21R, IL1R1, SPNS3, PCSK1N, ADGRL4, IL7R, PTCRA, SPATA31D1, KLRC4, LTB, NCR3, KIR3DL1, NSG2, GZMA, OLFML3, PF4, TRMT9B, CD2, GPR18, ZNF683, LCK, MLC1, LIN7A, MATK, CD7, PF4V1, IL2RB, KIR2DL3, CD8B, TNFAIP6, ICOS, CD3D, CDH11, GZMH, S1PR5, GPR132, ESM1, NCR1, LY6G6F, GNLY, LPL, F13A1, PABPC4L, COL4A2, NALF2, TMEM71, PLAU, GRAP2, CLEC1B, CD8A, EGFLAM, CLEC1A, TREML4, SLC24A4, PRSS57, KLRC3, GKN2, GZMK, ADGRG3, NT5DC4, ORM2, CA4, ID1, SCN8A, PLEKHG3, CD3G, SH2D1A, TNFRSF9, IL32, FRY, ZNF831, NKG7, CLNK, PPP4R3C, CST7, SCML4, PARVA, IL33R, PRF1, LRRC18, UBASH3A, CCR6, LIPM, GAS7, ITK, STEAP4, CD96, KCNN2, P2RY14, KLRC2, LINGO3, GGT5, CD8B2, CORO2B, DTHD1, ORM1, LUM, THBD

Column: mmc2.xlsx-Table_S1_DEGs_between_high-_an-Unnamed_2
Genes (103): NKG7, LIN7A, TSEN34, GNLY, LUM, SPATA31D1, NCR1, GZMK, CD3G, THBD, CLNK, TMEM71, ZNF683, OLFML3, LINGO3, GRAP2, GZMH, MLC1, ITK, ESM1, PABPC4L, ORM2, SH2D1A, IL1R1, ROPN1L, SLC11A1, IL32, CCR6, PLEKHG3, KLRC3, CST7, CLEC1B, PCSK1N, ADGRL4, DTHD1, CD7, GPR132, EGFLAM, LTB, ITGA2B, PF4, CD3D, NALF2, KIR3DL1, ICOS, TREML4, CD8B2, LIPM, LPL, CD96, CD2, PARVA, MATK, P2RY14, FRY, CORO2B, STEAP4, TNFAIP6, KLRC4-KLRK1, IL21R, KCNN2, IL2RB, TRMT9B, SCN8A, PF4V1, KLRC4, CD8B, SPNS3, SLC24A4, KIR2DL3, UBASH3A, LRRC18, LCK, PTCRA, GGT5, TNFRSF9, PLAU, CDH11, LY6G6F, NSG2, CA4, CD8A, COL4A2, SPATA31C1, ZNF831, NCOR2, NCR3, PRSS57, SCML4, S1PR5, GKN2, PRF1, GAS7, IL33R, ORM1, GZMA, F13A1, GPR18, ADGRG3, CLEC1A, NT5DC4, IL7R, KLRC2
